Paper: PMC4659938
Source: Rummagene, which extracts columns of genes from supplementary tables. Genes are given as human symbols even where the study used another organism, and not in the table's order.

Column: ncomms9755-s2.xlsx-Supplementary_Data_1-Supplementary_Data_1_TNF_response_gene_set_determined_from_human_melanoma_cell_line_panel_GSE51221_treated_with_TNF-alpha_72_hours_or_left_untreated
Caption: Supplementary Data 1Gene symbol list of the TNF response gene set determined from human melanoma cell line panel (GSE51221) treated with TNF-alpha (72 hours) or left untreated
Genes (226): ABTB1, ACOT7, ADAMTS1, ADAMTS5, ADAMTS9, ADAP1, ADGRE1, AOX1, APBA3, APOL3, ASPHD1, BCL3, BEX1, BIRC2, BIRC3, BMP2, BTBD16, C1QTNF1, C1R, C1S, C3, C5orf46, C6orf58, CCDC9B, CCL2, CCL20, CCL3L3, CCL5, CCN1, CD70, CD74, CD82, CD83, CDH19, CEMIP, CFB, CFLAR, CHST15, CLCF1, CLDN1, CNTNAP1, COL22A1, COL5A3, COXFA4L3, CRTAC1, CSF2, CTSS, CXCL1, CXCL10, CXCL2, CXCL8, CYB5R2, CYP4B1, DEPP1, DHX58, DKK1, DNER, DRAM1, DRC10, EBI3, ESM1, F3, FABP6, FAM167A, FCRLA, FDCSP, FLT3LG, FMNL3, FN1, FSTL3, GALNT18, GFPT2, GLIPR1, GSAP, HBEGF, HCAR3, HFE, HHEX, HLA-A, HLA-B, HMGA2, HSD11B1, ICAM1, ICAM4, IDO1, IFI27, IFI44, IFI44L, IFI6, IFIH1, IGFBP3, IGFN1, IKBKE, IL1A, IL1B, IL24, IL27RA, IL32, IL4I1, IL4R, IL6, IL7R, IRAK2, IRF1, IRF7, IRF9, ISG15, ITGA1, ITGA5, ITGB8, JAM2, JUNB, KRT6B, KRT7, KRT81, KYNU, LAMB3, LCP1, LIF, LMO2, LOX, LSAMP, MAFF, MAMLD1, MAN1C1, MAP1B, MAP3K8, MARCHF4, MGLL, MMP1, MMP9, MSC, MT1G, MYOF, NAMPT, NCEH1, NEURL3, NFE2L3, NFKB1, NFKB2, NFKBIA, NFKBIE, NGFR, NLRP3, NPTX1, NR4A2, NRP1, NT5E, NTM, NUAK2, OAS1, OAS2, OAS3, OASL, OPTN, PARP10, PARP12, PARP14, PI3, PLA2G4C, PLAAT4, PLAUR, PMAIP1, PMEPA1, PNLIPRP3, PPP4R4, PSMB9, PTGS2, PTX3, RAB27B, RASSF4, RELB, RFTN1, RHBDF2, RIGI, RIPK2, RRAS, S100A3, SAA1, SCG5, SDC4, SEC14L5, SEMA3C, SERPINA1, SERPINB2, SERPINB8, SERPIND1, SERPINE1, SERTAD4, SHISA2, SLC15A3, SLC22A4, SLC25A24, SLC2A6, SOD2, SP100, SQOR, SRGN, STX11, TAFA3, TAP1, TAPBP, TCIM, TFPI, TGFBI, TGM2, THBS1, TLR7, TMEM132A, TMEM158, TNFAIP3, TNFRSF10B, TNFRSF11B, TNFRSF9, TNIP1, TNIP3, TRAF1, UBA7, UBD, VCAM1, VEGFC, WWC1, ZC3H12A, ZMIZ2, ZP4, ZSWIM4

Column: ncomms9755-s4.xlsx-Supplementary_Data_3-Supplementary_Data_3_Manually_selected_bona_fide_pigmentation_genes
Caption: Supplementary Data 3Gene symbol list of manually selected bona fide pigmentation genes
Genes (16): DCT, GPNMB, GPR143, MC1R, MCOLN3, MITF, MLANA, OCA2, PMEL, RAB27A, RAB38, SLC45A2, SNCA, TRPM1, TYR, TYRP1

Column: ncomms9755-s5.xlsx-Supplementary_Data_4-Unnamed_9
Caption: Supplementary Data 4Non-mean centred log2 gene expression values (mean of two biological replicates) of genes from cluster 1 (induced by TNF) shown in figures 2c-e
Genes (167): ACOT7, ADAMTS1, ADAP1, ANGPTL4, ASPHD1, BCL3, BDNF, BEX1, BIRC2, BIRC3, C1R, C1S, CA12, CCL2, CCL20, CD74, CD9, CDC42EP5, CDH11, CDK16, CEMIP, CHST15, CLCF1, CLDN1, CLIC4, CNTNAP1, COL8A1, CXCL1, CXCL10, CXCL8, CYP27B1, CYP4B1, DCBLD2, DEPDC7, DEPP1, DKK1, DRAM1, EFNA1, EPSTI1, ERCC1, ETHE1, EXOC6, FAM20C, FDCSP, FNDC1, FOSB, FRMD4A, FTH1, GBP1, GBP2, GBP3, GLIPR1, GPR176, H2AC20, H2AC21, HAPLN3, HEPACAM, HHEX, HLA-B, ICAM1, IER3, IFI44L, IFIT1, IFIT3, IFITM1, IGFBP3, IKBKE, IL11, IL1B, IL24, IL27RA, IL32, IL6, IL6ST, INAVA, IRAK2, IRF1, IRF7, ISG15, ITGA5, ITGB2, ITGB8, JAM2, JUNB, KYNU, LHFPL6, LIF, LOX, LRRN3, MAFF, MAP3K7CL, MCL1, MGLL, MMP1, MMP8, MSC, MUC1, MVP, NAMPT, NCEH1, NDRG1, NFE2L3, NINJ1, NLRP3, NNMT, NPTX1, OAS2, PANX2, PARP12, PCSK1, PDE4DIP, PID1, PLA2G4C, PLAUR, PTGS2, PTX3, RAB13, RASSF4, RCAN1, RGS16, RNLS, RUNX1, S100A3, SDC4, SERPINA3, SERPINB2, SERPINB8, SERTAD4, SHISA2, SLC15A3, SLC25A24, SLC2A6, SLC31A2, SLIT2, SLITRK4, SMOX, SOD2, SPHK1, SPOCD1, SQOR, SRGN, TAGLN2, TAPBP, TFE3, TMEM158, TMEM185A, TMEM205, TMEM47, TMEM67, TNFAIP2, TNFAIP6, TNFRSF11B, TNFRSF12A, TNIP1, TRAF1, TRIM47, TYMP, UBD, URGCP, USP11, UTP25, VASN, VEGFA, WNT5A, WWC1, ZFP36, ZSWIM4

Column: ncomms9755-s6.xlsx-Supplementary_Data_5-Unnamed_9
Caption: Supplementary Data 5Non-mean centred log2 gene expression values (mean of two biological replicates) of genes from cluster 2 (induced by TNF) shown in figures 2c-e
Genes (161): ADM, AGTRAP, APBA3, APCDD1L, ARHGEF19, ASPHD1, ATF5, ATP8B4, BARX1, BCL2A1, BTG3, C11orf96, C12orf75, C6orf58, CCDC28B, CCL3, CCL3L3, CD34, CD82, CD83, CDC25B, CEBPB, CEP70, COXFA4L3, CPA4, CTSL, CXCL2, CYB561A3, CYP27A1, DMXL2, DRC10, E2F7, EBI3, EGLN1, EHF, ELOVL7, EMP3, EPAS1, FAM167A, FOSL1, FRRS1, FTH1, GALNT18, GCH1, GEM, GK, GOLGA7B, GPX1, GPX4, HLA-A, HLA-F, HMGA1, HSPA12B, ID3, IFIH1, IGFBPL1, IGSF10, IL33, IL4I1, IL4R, INSL4, ISM1, KCNE1, KCTD13, KIF6, KLHL5, KRT18, LPXN, LSAMP, MAFB, MAFF, MAP2K3, MCTP1, MGLL, MLKL, MMD, MSANTD3, MSX1, MT1A, MT1G, MT1X, MT2A, MX1, MYO1B, NFKB1, NFKB2, NFKBIA, NFKBIB, NFKBIE, NFKBIZ, NKX3-1, NOCT, NTN1, OAS1, OAS2, OAS3, OPTN, PDE4B, PDE4DIP, PDGFRA, PHLDA2, PIK3CD, PLGRKT, PLSCR1, PMAIP1, PNKD, PSMB10, PSME2, RANGAP1, RAP1GAP, RASD1, RDX, RELB, REPS2, RHBDF2, RNF144B, RPS6KA3, SAA1, SERPINE1, SERTAD1, SHISAL1, SIRPA, SLC16A6, SLC22A4, SLC25A28, SLC35G1, SLC38A6, SLC39A14, SLC39A8, SLC43A2, SQSTM1, STARD10, STAT1, STC1, STX11, SYNJ2, TAFA3, TAP1, TCIM, TGM2, TIAM2, TICAM1, TMEM114, TMEM138, TMEM268, TNFAIP3, TNFAIP8, TPD52L3, TRIM25, TXNRD1, TYMP, UBA1, UCN2, UPP1, VEGFC, WARS1, WFDC3, WTAP, ZC3H12A, ZMIZ2, ZNF793
